Paper: PMC11587781
Gene lists read by software from the paper's tables and supplementary files (Rummagene). Names were converted to human gene symbols, whatever the organism studied; row order is not kept.

Column: 12890_2024_Article_3391.nxml-Table_1-MouseTarget_Gene
Genes (6): CXCL1, IL10, IL6, SFTPB, SFTPC, SFTPD
